Paper: PMC9877161
Source: Rummagene, which extracts columns of genes from supplementary tables. Genes are given as human symbols even where the study used another organism, and not in the table's order.

Column: v1.xml-Table_1-MARKER_ANTIBODY
Genes (15): CCR4, CD14, CD19, CD27, CD38, CD4, CD8A, FCGR1A, FCGR3B, IL7R, ITGAX, MRC1, NCAM1, PTGDR2, PTPRC
